Paper: PMC5788180
Gene lists read by software from the paper's tables and supplementary files (Rummagene). Names were converted to human gene symbols, whatever the organism studied; row order is not kept.

Column: nihms858660.nxml--Gene_Symbol
Caption: common genes related to the GR regulatory network and acute exercise in circulating monocytes (**Table 1**)  Common Genes in Monocytes Altered in Response to Acute Exercise and Associated with the GR PathwayNR3C1NR4A1FKBP4HSP90AA1PBX1FKBP5
Genes (6): FKBP4, FKBP5, HSP90AA1, NR3C1, NR4A1, PBX1
